Paper: PMC9833990
Gene lists read by software from the paper's tables and supplementary files (Rummagene). Names were converted to human gene symbols, whatever the organism studied; row order is not kept.

Column: JCLA-37-e24805.nxml--Gene_Symbol
Caption: the two groups. The top 10 up or downregulated circRNAs are summarized in Table **3A,B**  The top 10 (A) upregulated (B) downregulated circRNAsGID8NKTRNF2ANKRD27TAF15LMO7CREB1TMEM50ADDX42PTRFZNF706CASC15ARID1BCEP192YY1AP1CSPP1ABLIM1STAT3NETO2RFWD3
Genes (19): ARID1B, ABLIM1, ANKRD27, CSPP1, TAF15, CAVIN1, ZNF706, CREB1, CEP192, TMEM50A, STAT3, NETO2, DDX42, GID8, LMO7, RFWD3, YY1AP1, NKTR, NF2
